Paper: PMC7807414
Gene lists read by software from the paper's tables and supplementary files (Rummagene). Names were converted to human gene symbols, whatever the organism studied; row order is not kept.

Column: 11042_2020_Article_10367.nxml--Set_number
Caption: in developing malware detection model.27 Table **4**  Formulation of Sets containing (permissions, API calls, Number of user download the app and rating of the app) as an featuresS1S3S5S7S9S11S13S15S17S19S21S23S25S27S29
Genes (11): RPS5 RPS27 RPS13 RPS25 PSMD1 RPS15 RPS23 RPS19 RPS21 RPS29 RPS17
